Paper: PMC5775574
Gene lists read by software from the paper's tables and supplementary files (Rummagene). Names were converted to human gene symbols, whatever the organism studied; row order is not kept.

Column: 12886_2018_Article_680.nxml--Cytokine; 12886_2018_Article_680.nxml--Unnamed_0
Caption: 200 cells/mm3 compared those with CD4+ T cell count less than 200 cells/mm3 (Table **5**)  Cytokine levels in categorized CD4 count levels among HIV infected individuals that had cataract surgery at RHSP, south-western UgandaIL-6IFN-gGM-CSFTNF-aIL-2IL-4IL-8IL-10
Genes (5): IL4, IL6, IL10, IL2, TNF
